Gene lists read by software from the paper's tables and supplementary files (Rummagene). Names were converted to human gene symbols, whatever the organism studied; row order is not kept.

Genes (11): ATR BRCA1 BUB1 EIF3A GAPDH ORC4 PNN SMC3 STAG2 THOC1 TTK
Column: 13020_2020_Article_339.nxml--Gene
Caption: ABI PRISM 7300 (Applied Biosystems, Foster City, CA, USA) following the manufacturer’s protocols. Table **1**  Primer sequences used for qRT-PCRBUB1ReverseTHOC1SMC3STAG2ORC4TTKATRBRCA1EIF3APNNGAPDH

Paper: PMC7275334
